Paper: PMC7877514
Source: Rummagene, which extracts columns of genes from supplementary tables. Genes are given as human symbols even where the study used another organism, and not in the table's order.

Column: 11262_2021_1830_MOESM2_ESM.xlsx-Appendix_B-Serotype
Caption: Electronic supplementary material 2 (PDF 173 kb) Fig. S1 The phylogenetic tree was based on VP1 sequences of 196 EV71 strains isolated from different parts of China from 2009 to 2018. Various prototypes and the oldest available EV-A strains were used as reference sequences. The phylogenetic dendrogram was constructed by the neighbor-joining method based on the maximum composition likelihood model using MEGA 7.0. The prototype CA16 G-10 strain was used as an outgroup. Bootstrap analysis was performed using 1000 replicates. Bootstrap values <70% were not shown
Genes (10): CA10 CA12 CA14 CA2 CA3 CA4 CA5A CA6 CA7 CA8
